Paper: PMC7778557
Gene lists read by software from the paper's tables and supplementary files (Rummagene). Names were converted to human gene symbols, whatever the organism studied; row order is not kept.

Column: jcav12p0703.nxml--Name
Caption: A PPI network was established using STRING (Figure 6). A total of 29**1**  KM analysis P-value of hub genes in validated datasetHLA-AB2MHLA-DRB1HLA-DRAHLA-EHLA-BLCKHLA-CHLA-DQA1HLA-DQB1
Genes (10): B2M, HLA-A, HLA-B, HLA-C, HLA-DQA1, HLA-DQB1, HLA-DRA, HLA-DRB1, HLA-E, LCK
